Paper: PMC11602807
Source: Rummagene, which extracts columns of genes from supplementary tables. Genes are given as human symbols even where the study used another organism, and not in the table's order.

Column: 10456_2024_9954_MOESM1_ESM.pdf-0-Gene
Genes (17): EGF, FGF2, FN1, LEF1, PDGFA, PDGFC, PDGFD, SMAD2, SMAD4, SNAI1, SNAI2, TGFB1, TJP1, TNF, VIM, ZEB1, ZEB2
